Paper: PMC4186561
Gene lists read by software from the paper's tables and supplementary files (Rummagene). Names were converted to human gene symbols, whatever the organism studied; row order is not kept.

Column: ol-08-05-2225.nxml--Unnamed_2
Caption: regarding differentially expressed miRNAs in three networks (differentially expressed, related and experimentally validated networks). **Table II**  Regulatory associations between hsa-miR-20a and various genesAssociated networkCCND1BCL2RUNX1CCND2CDKN1AE2F1E2F3HIF1AIRF2KITMYCPTENRB1TGFBR2THBS1VEGFA
Genes (10): E2F1, MYCN, ESR1, SPI1, STAT5B, CCND1, TLX1, MYC, TLX3, NKX2-5

Column: ol-08-05-2225.nxml--Unnamed_4
Genes (16): THBS1, E2F3, RUNX1, CDKN1A, CCND1, PTEN, E2F1, VEGFA, HIF1A, IRF2, BCL2, KIT, RB1, TGFBR2, MYC, CCND2
